Gene lists read by software from the paper's tables and supplementary files (Rummagene). Names were converted to human gene symbols, whatever the organism studied; row order is not kept.

Genes (360): AARS1, ACTB, AHSP, AIP, AIPL1, ALG12, ANAPC5, AP1M1, AP2M1, AP3M1, APCS, APOA2, ARFGEF2, ARHGAP24, ARHGEF2, ARL2, ATF4, ATF6, ATP7A, B2M, BAG1, BAG2, BAG3, BAG4, BAG5, BCKDHA, BGLAP, BMP2, BPTF, C3AR1, CALR, CALR3, CANX, CASP2, CCL20, CCNA1, CCT2, CCT3, CCT4, CCT5, CCT6A, CCT6B, CCT7, CCT8, CDC37, CDC37L1, CDK11B, CDK12, CEP170B, CERT1, CHCHD4, CHEK2, CLGN, CLPX, CLU, CNPY4, COL1A1, COPS5, CRTAP, CRYAB, CSNK2A1, CTTN, CWC27, CXCL10, DDIT3, DNAJA1, DNAJA2, DNAJA3, DNAJA4, DNAJB11, DNAJB12, DNAJB13, DNAJB14, DNAJB2, DNAJB5, DNAJB6, DNAJB8, DNAJC1, DNAJC10, DNAJC18, DNAJC19, DNAJC2, DNAJC21, DNAJC22, DNAJC24, DNAJC4, DNAJC7, DNLZ, DOCK10, DPM1, DSP, EDEM1, EDEM2, EDEM3, EIF2AK3, EIF2S1, ELL2, EMC3, ENTPD5, EPHX2, EPS8, ERN1, ERO1A, ERO1B, ERP27, ERP29, ERP44, FAM219A, FBXL3, FBXL5, FBXO4, FBXO6, FBXW10, FBXW2, FBXW4, FBXW5, FBXW7, FBXW9, FKBP10, FKBP11, FKBP14, FKBP15, FKBP1A, FKBP1B, FKBP2, FKBP3, FKBP4, FKBP5, FKBP6, FKBP7, FKBP8, FKBP9, FKBPL, FRK, GAK, GANAB, GIMAP8, GLRX2, GORAB, GRB2, GRPEL1, GRPEL2, HSCB, HSP90AA1, HSP90AB1, HSP90B1, HSPA13, HSPA14, HSPA1L, HSPA2, HSPA4L, HSPA5, HSPA6, HSPA8, HSPA9, HSPBP1, HSPD1, HSPE1, HSPE1-MOB4, HSPH1, IL10, INF2, INSIG1, INSIG2, INTS12, ITGB3, ITGB5, KAT7, KCNJ12, KIF13A, KIF14, KIF20A, KIFC3, KLC2, KNL1, LATS1, LATS2, LEPR, LMAN1, LMAN2L, LMNB1, LMO7, LONP2, LRPAP1, LRR1, LTBP4, MAN1B1, MAP3K5, MAPK1, MBTPS1, MBTPS2, MCL1, MECP2, MED1, MESD, MINK1, MKKS, MLEC, MMP9, MOB3A, MOGS, MPDU1, MRE11, MYH6, MYH7, MYO18A, NFE2L2, NFYC, NKTR, NOP56, OAS1, ORMDL3, P2RY14, P3H1, P4HB, PDCD5, PDCL, PDCL3, PDIA2, PDIA3, PDIA4, PDIA5, PDIA6, PDILT, PDRG1, PER1, PEX19, PFDN1, PFDN2, PFDN4, PFDN5, PFDN6, PHKA1, PHLDB2, PIGK, PIK3R1, PIK3R2, PNP, POFUT3, PPIA, PPIAL4A, PPIAL4D, PPIB, PPIC, PPID, PPIE, PPIF, PPIG, PPIH, PPIL1, PPIL2, PPIL3, PPIL4, PPIL6, PPWD1, PQBP1, PRDX4, PRKCSH, PRKDC, PTGES3, PTK2, QSOX1, RACK1, RANBP2, RET, RHO, RIC3, RIGI, RLIM, RP2, RPS14, RTN4, RUNX2, RUVBL2, SACK1H, SACS, SAP30BP, SART1, SDF2, SDF2L1, SEC62, SEL1L, SELENOF, SERPINA1, SERPINI1, SFPQ, SIL1, SKIC2, SMIM1, SPARC, SPHK1, SRC, ST13, STAB2, STARD4, SUDS3, SUPT5H, SV2A, TAF15, TBCA, TBCB, TBCC, TBCD, TBCE, TCP1, TGM2, TICRR, TJP2, TMEM169, TMF1, TMX1, TMX3, TMX4, TNIK, TOP2B, TOR1A, TOR1B, TOR2A, TOR3A, TOR4A, TRAP1, TRAT1, TTC1, TTC9B, TTN, TUBA1B, TUBA1C, TUBA3C, TUBA3D, TUBA3E, TUBA4A, TUBB1, TUBB2A, TUBB2B, TUBB3, TUBB4A, TUBB4B, TUBB6, TXN2, TXNDC11, TXNDC2, TXNDC5, TXNDC8, TXNL1, UBAP2L, UGGT1, UGGT2, UNC45A, UNC45B, USP11, VAPA, VBP1, VRK2, WBP1, WFS1, XBP1, XRN2, YIPF5, ZNF407, ZNF513
Column: 12931_2025_3259_MOESM2_ESM.xlsx-S1-Table_S1_Key_UPR_Genes_Selected_by_Intersecting_Differentially_Expressed_Genes_in_MPR_and_NMPR_Groups_with_UPR_Regulators

Genes (117): ACTN4, ADM, AFF2, AKR1B10, AKR1C1, AKR1C2, ALDH3A1, ANXA1, APOL1, ATF3, ATP1B3, B3GNT5, BTG2, CALB2, CAPS, CBR1, CCNL1, CDKN1A, CHMP4B, CLDN1, COXFA4L2, CSTB, DSC2, DST, DUSP2, EGR1, EMP1, ERRFI1, FOS, FOSB, GJB6, GNG4, GSTA1, HES1, HSPB1, HTATIP2, IER3, IFI44L, IFI6, IGFBP7, IL1R2, ISG15, ITGA6, JCHAIN, JUN, JUP, KLF4, KLF6, KLK10, KRT16, KRT17, KRT19, KRT8, LRRC8A, LYPD3, MAL2, MRPS21, MT1X, MX1, MYH11, NFKBIZ, ODC1, OLFM1, P2RY1, PERP, PGD, PHLDA1, PIGR, PLAC8, PMAIP1, POLR2J3, RAP2B, RHOB, RND3, RPL12, RPL31, RPL34, RPL39, RPS15, RPS23, RPS27, RPS3A, RPS4X, S100A14, S100A2, SAMD9, SCD, SCGB1A1, SCN9A, SERPINB1, SERPINB5, SERPINB9, SERPINE1, SFN, SLC25A25, SLC35G1, SLC38A2, SLC44A4, SPARCL1, SPIDR, SPINK5, SPP1, SPTSSA, SSR3, STK24, TACSTD2, TBL1XR1, THBD, TIPARP, TM4SF1, TMSB4X, TPM4, TPPP3, TSPAN1, YWHAZ, ZFAND2A, ZFP36
Column: 12931_2025_3259_MOESM2_ESM.xlsx-S1-Unnamed_1

Genes (9): CD74, DNAJB1, DNAJB4, GPC3, HSPA1A, HSPA1B, PPP1R15A, TUBA1A, TXN
Column: 12931_2025_3259_MOESM2_ESM.xlsx-S1-Unnamed_2

Genes (27): AGER, AIM2, BCL2, CALR, CLEC4E, CLEC7A, FPR1, FPR2, HMGB1, HMGN1, HSP90AA1, HSPA4, IFIH1, IL1A, IL33, NLRP3, P2RY2, P2RY6, PANX1, PPIA, RIGI, ROCK1, TLR2, TLR3, TLR4, TLR7, TREM1
Column: 12931_2025_3259_MOESM2_ESM.xlsx-S6-Hallmark_gene_sets; 12931_2025_3259_MOESM2_ESM.xlsx-S6-Hallmark_gene_sets_1

Genes (39): CCL1, CCL11, CCL13, CCL14, CCL15, CCL16, CCL17, CCL18, CCL19, CCL2, CCL20, CCL21, CCL22, CCL23, CCL24, CCL25, CCL26, CCL27, CCL28, CCL3, CCL4, CCL5, CCL7, CCL8, CX3CL1, CXCL11, CXCL12, CXCL13, CXCL14, CXCL16, CXCL17, CXCL2, CXCL3, CXCL5, CXCL6, CXCL8, CXCL9, XCL1, XCL2
Column: 12931_2025_3259_MOESM2_ESM.xlsx-S7-GENE; 12931_2025_3259_MOESM2_ESM.xlsx-S7-GENE_1

Genes (16): CCR1, CCR10, CCR2, CCR3, CCR4, CCR5, CCR6, CCR7, CCR8, CCR9, CXCR2, CXCR4, CXCR5, CXCR6, IL2RA, XCR1
Column: 12931_2025_3259_MOESM2_ESM.xlsx-S8-Unnamed_1; 12931_2025_3259_MOESM2_ESM.xlsx-S8-Unnamed_7

Genes (22): BTNL2, CD27, CD276, CD28, CD40, CD40LG, CD48, CD80, CD86, ENTPD1, ICOS, LTA, TNFRSF13B, TNFRSF13C, TNFRSF14, TNFRSF17, TNFRSF25, TNFRSF8, TNFSF13B, TNFSF14, TNFSF4, TNFSF9
Column: 12931_2025_3259_MOESM2_ESM.xlsx-S9-Unnamed_1; 12931_2025_3259_MOESM2_ESM.xlsx-S9-Unnamed_8

Genes (7): CD274, CTLA4, HAVCR2, LAG3, PDCD1, PDCD1LG2, TIGIT
Column: 12931_2025_3259_MOESM2_ESM.xlsx-S10-Unnamed_1; 12931_2025_3259_MOESM2_ESM.xlsx-S10-Unnamed_7

Genes (467): ABCC2, ABHD4, ABITRAM, ABRACL, ACAT2, ACBD6, ACOT13, ACP1, ADIPOR1, AHSA1, AIFM2, AKR1B10, AKR1B15, AKR1C1, AKR1C2, AKR1C3, ALDH3A1, ALG3, ALYREF, ANP32B, AP1S1, ARPC3, ARPC5L, ASB6, ATF4, ATP5F1B, ATP5MC1, ATP5MC3, ATP5MF, ATP5MJ, ATP5PD, ATP6V0E1, ATP6V1F, ATP6V1G1, AUP1, AVEN, BAG2, BBLN, BCAN, BCAP31, BIRC5, BLVRB, BOLA3, BTF3, C19orf53, C1QBP, C9orf40, C9orf78, CABYR, CACYBP, CBR1, CBR3, CBX2, CCDC51, CCDC59, CCNB1, CCT3, CCT4, CCT7, CDC26, CDK7, CDK9, CDKN3, CENPH, CENPX, CHCHD10, CHCHD3, CHCHD4, CIAO2B, CISD3, CKMT1A, CKS1B, CKS2, CLTA, CMAS, CNBP, COA3, COA6, COASY, COPRS, COPS6, COQ3, COX4I1, COX5A, COX5B, COX6A1, COX6B1, COX6C, COX7B, COX7C, COX8A, CPLX2, CUTC, CYCS, CYP4F11, CYP4F3, DAP3, DARS1, DBI, DDX39A, DERA, DESI1, DGUOK, DNAJC25, DNTTIP2, DOLK, DOLPP1, DPM2, DUT, EBPL, EDF1, EEF1AKMT4, EIF1, EIF3J, EIF3M, EIF4A3, EIF5A, EMC4, EMC7, EMC8, ENSA, ENTR1, EPHX1, ERAL1, ERP29, ERP44, ETFA, ETFB, EXOSC2, F12, FAM162A, FECH, FH, FKBP4, FLAD1, FPGS, FTL, G6PD, GAPDH, GCLC, GCLM, GEMIN6, GHITM, GLA, GOT2, GPAT3, GPI, GPN3, GPX2, GRHPR, GRPEL1, GSR, GSTO1, GSTP1, GTF2A2, GTF2E2, GTF3C5, H2AZ1, HAX1, HDDC2, HDHD3, HIGD2A, HINT1, HMBS, HMCES, HNRNPAB, HNRNPC, HNRNPK, HRAS, HSPA5, HSPA9, HSPD1, HSPE1, HTATIP2, IDH1, IMP3, ISCA1, ISG20L2, JPT1, KCMF1, KGD4, KIAA0319, KNSTRN, KPNA2, LAMTOR2, LAMTOR4, LSM3, LSM4, LTAP1, MACIR, MAFG, MAIP1, MAP2, MDH2, ME1, MEA1, MED27, METTL2A, METTL5, MFF, MIEN1, MIX23, MMAB, MPC2, MPDU1, MRPL10, MRPL17, MRPL23, MRPL24, MRPL27, MRPL3, MRPL30, MRPL34, MRPL41, MRPL45, MRPL47, MRPL50, MRPL57, MRPL58, MRPL9, MRPS12, MRPS2, MRPS33, MRPS35, MRPS7, MRPS9, MSANTD3, MTX1, MTX2, MZT2A, MZT2B, NAA20, NACA, NAMPT, NANS, NAXE, NCBP2AS2, NDUFA1, NDUFA12, NDUFA6, NDUFA8, NDUFAB1, NDUFAF4, NDUFAF8, NDUFB2, NDUFB3, NDUFB4, NDUFB5, NDUFB6, NDUFB9, NECAB2, NEIL3, NENF, NIFK, NIT2, NLN, NOB1, NOP10, NOP16, NOP56, NOP58, NQO1, NQO2, NR0B1, NR2C2AP, NSDHL, NTMT1, NTPCR, NUDT19, NUP37, NXT1, OLA1, OSGIN1, PA2G4, PANX2, PARL, PAXX, PBK, PCGF1, PCNA, PDCD2L, PDCD5, PDCL3, PERP, PFDN2, PFN2, PGAP2, PGD, PHB1, PHF5A, PIR, PMPCA, PNO1, POLD2, POLDIP2, POLE3, POLR2F, POLR2H, POLR2J, POMP, POP7, POPDC3, PPIF, PPM1G, PPP2R2C, PPP3R1, PRCC, PRDX1, PRDX6, PRPF4, PSMA3, PSMA4, PSMB3, PSMB4, PSMB5, PSMB6, PSMB7, PSMC2, PSMC5, PSMD11, PSMD14, PSMD2, PSMD3, PSMD4, PSME3, PTGES2, PTGES3, PTGR1, PTPA, PTRH2, PTTG1, PWP1, RAB10, RABEPK, RAD23A, RAD23B, RAD51, RAN, RANBP1, RCCD1, REXO4, RFC2, RIT1, RNF187, RNF7, RPL12, RPL19, RPL22L1, RPL23, RPL26L1, RPL27, RPL31, RPL35, RPL35A, RPL38, RPL39, RPL7A, RPP25L, RPP40, RPS7, S100A11, SCNM1, SDHC, SEC61B, SEM1, SET, SF3B4, SF3B6, SFN, SIGMAR1, SKA3, SLC1A5, SLC25A39, SLC25A5, SLC27A4, SLC3A2, SLC48A1, SLC7A11, SLIRP, SNAPC5, SNAPIN, SNRPB, SNRPD1, SNRPE, SNRPF, SNRPG, SOD1, SPC25, SPR, SQSTM1, SRPRB, SRXN1, SSB, SSBP1, SSNA1, STMP1, STOML2, STRAP, SUCLG1, SUMO1, SUMO2, SURF1, SURF2, SUV39H1, SWI5, TACO1, TALDO1, TBCA, TDP2, TGIF1, THOC3, THOC7, TIMCC, TIMM17A, TKT, TLCD1, TMCO1, TMEM141, TMEM14A, TMEM177, TMEM203, TMEM250, TMX2, TOMM22, TOR1A, TPD52L1, TPI1, TPRKB, TRIB3, TRIM16, TRUB2, TSKU, TUBA1C, TUBB4B, TUBG1, TXN, TXNL1, TXNRD1, UBAC1, UBE2Q1, UBE2S, UBE2T, UCHL1, UCK1, UGDH, UGT1A1, UGT1A6, UMPS, UNG, UQCRC1, UQCRFS1, UQCRQ, URM1, USP39, VDAC1, VDAC2, VDAC3, VPS25, WDR5, WDR53, YARS2, YWHAE, ZC3H15, ZDHHC12, ZMYND19, ZNHIT3, ZP3
Column: 12931_2025_3259_MOESM2_ESM.xlsx-S11-group

Genes (23): AHSA1, BAG2, CCT3, CCT4, CCT7, CHCHD4, DNAJC25, ERP29, ERP44, FKBP4, GRPEL1, HSPA5, HSPA9, HSPD1, HSPE1, MPDU1, PDCD5, PDCL3, PFDN2, PPIF, PTGES3, TBCA, TOR1A
Column: 12931_2025_3259_MOESM2_ESM.xlsx-S11-group_1

Genes (49): BTNL2, CCL13, CCL16, CCL17, CCL19, CCL22, CCL23, CCL26, CCL28, CCL3L1, CCL4L2, CCL8, CD27, CD276, CD28, CD40, CD40LG, CD48, CD70, CD80, CD86, CXCL12, CXCL6, ENTPD1, FASLG, ICOS, LTA, LTB, LTBR, TNF, TNFRSF14, TNFRSF17, TNFRSF25, TNFRSF4, TNFRSF6B, TNFRSF8, TNFRSF9, TNFSF10, TNFSF11, TNFSF12, TNFSF12-TNFSF13, TNFSF13, TNFSF13B, TNFSF14, TNFSF15, TNFSF4, TNFSF8, TNFSF9, TXN
Column: 12931_2025_3259_MOESM2_ESM.xlsx-S13-Organism_H_sapiens

Genes (52): BTNL2, CCL13, CCL14, CCL16, CCL17, CCL19, CCL22, CCL23, CCL26, CCL28, CCL3L1, CCL4L2, CCL8, CD27, CD276, CD28, CD40, CD40LG, CD48, CD70, CD80, CD86, CXCL12, CXCL17, CXCL6, ENTPD1, ICOS, LTA, LTB, LTBR, TNF, TNFRSF13B, TNFRSF13C, TNFRSF14, TNFRSF17, TNFRSF25, TNFRSF4, TNFRSF6B, TNFRSF8, TNFRSF9, TNFSF10, TNFSF11, TNFSF12, TNFSF12-TNFSF13, TNFSF13, TNFSF13B, TNFSF14, TNFSF15, TNFSF4, TNFSF8, TNFSF9, TXN
Column: 12931_2025_3259_MOESM2_ESM.xlsx-S13-Unnamed_1

Paper: PMC12065251
